Paper: PMC8336930
Source: Rummagene, which extracts columns of genes from supplementary tables. Genes are given as human symbols even where the study used another organism, and not in the table's order.

Column: mmc2.xlsx-PL_BC_1221-Cell_Line_Evs
Caption: and hepatocyte (“liver” in HPA) putative cell-specific EV proteins each agreed with HPA data (**Table S2**)  Table S2. Putative cell-specific EV proteins, related to Figure 4Proteins identified uniquely in adipocyte, Huh7 hepatocyte, myotube, leukocyte, and platelet EVs are listed with their corresponding cell-type specificity in the “Cell Line Specificity (EVs)” column. Proteins identified commonly from each cell type are also listed. These data are merged with tissue- and cell-type-specific proteins from the Human Protein Atlas (Uhlén et al., 2015)
Genes (1396): RAB37 SMAP2 CCL5 KCNA2 UROD PEAR1 KRT6B CMPK1 CMIP DPY30 PDIA3 HSPA14 NAP1L1 RAB27A INPPL1 EPHB2 SRP68 TSLIG3B LYZ CLDN5 PLCB3 CKM FN1 FAM120A GMFG NFKB1 ANKH GPD1L WDR37 RBMX VWF CCT6A RTN4 ATP5F1D VCP AKR7A2 YWHAQ TWF2 SERPINB1 TUBAL3 SENP6 JSRP1 BLMH S100A8 TRIM72 GDI1 LDHA PPP1R12A CLTC OLFM4 NCKIPSD UQCRH LRRFIP1 EIF2AK2 ARPC1A PLAT ATL2 BOLA2 FCN3 DNPEP AGPS ISOC1 ADH1B VSIR AMPD2 CAP2 SNX18 POLR2A PCBP1 PGLYRP1 ABR ATP11B FETUB SPTB ATIC DCXR MYL4 ICAM1 SH3GLB2 PDIA5 RAB14 DOCK11 SULF1 CYCS CHIT1 CHD4 RPL30 RAB8A CPM GNAS MYH3 ARF4 MYCBP PXN MYL11 DPYSL2 DNMT1 PGAM1 DYNLT1 MGST1 ACOT9 ITPR1 RAB23 ARHGAP6 HRC CD48 MYH7 PADI2 PTGIR STAP1 RPLP1 RBM25 MCM5 SH3KBP1 AHCY TCIRG1 MAN1A1 ENO2 TNS3 PRF1 DDT HMGB2 SLC39A14 UBA2 NEB FBLN2 GALNT7 CD177 CAND2 PRKCD FARP1 RTCA COX4I1 ADAMTS4 PMVK DCD AKAP12 PDCD6IP ACTN4 PLBD1 LSM8 GDI2 RAP2B ATP6AP2 PROCR RAB31 NAPRT CAP1 RAPGEF1 HSPA12A USP39 FAM114A2 ANP32B XIRP1 RGCC C1QA GLUD2 KLHL40 ADAMTSL4 CISD2 ACTR1A CXCR4 DYNLL1 CHMP5 SPTBN4 SLC1A4 BCHE CEACAM8 PAFAH1B1 PDCD4 CARS1 TPD52 PRKACB HBG1 CMAS TPP1 TAOK1 DDX21 H1-5 LTBP2 PADI4 SMPD1 SQOR SLC38A1 COPG2 NT5C2 CAPZA1 PDE5A GJA1 UMPS PON1 ARF1 SAP18 SUPT5H SUMO2 STAM AFM AKAP19 SEC24C EIF1AX SNRPD3 RBBP7 GPC1 DMD RAP1GAP2 RPS26 TXNDC5 MYL6B CR1 GPX4 GLIPR2 ATP1A3 UBQLN1 HEBP1 WAS RAB6B ADCY6 TXNIP KPRP MT-CO2 SLC23A2 ESAM DNAJC8 ACSL1 PDIA6 GSN CLTCL1 UNC13D EIF5A TXLNB ACTA1 TBK1 DUSP3 MYO10 SPTA1 SSR4 GP9 RHOC BTD PDS5A PREP STAM2 PAK3 UQCR10 PLPP1 CAMP CAV1 SACS C1S ATXN10 PTPN12 SLC12A2 GPD2 LASP1 TRA2B LRRC25 CRLF3 AZU1 HPSE SRRT HNRNPLL GSK3B SRC ACTA2 ADAMTS5 TJP2 CCT3 DLG1 TP53BP1 CDK18 CALR UNC45B ACTR2 CHI3L1 RAB1B TCERG1 SACK1H ECE1 MICAL1 TPBG ATP1B1 SKAP2 CASP14 SKIC2 PRDX6 TNNT2 GLOD4 SRP54 RAB12 TMSB4X FGL2 SMC2 NRP2 AHCYL1 FAR1 SIRT2 EPHX2 CLASP1 PPP2R1A LRRC17 SKIC3 PYCARD SGCG PPME1 GRK6 VDAC3 RAB32 H1-4 GCA AASDHPPT DNAJB1 CD93 C1orf198 TPD52L2 ITGB1 ME1 CLDN3 TTC1 CLC SNTB2 RECQL IRAG1 DST PPFIBP2 PI4K2A COX5B MAOB DHX29 GLO1 TUBB DDB1 ICAM2 KANK1 GSTM1 NDRG2 LRRC1 DAPP1 SCCPDH HAPLN1 RRBP1 PSMD8 MITD1 ETFB CADM1 DDX3Y SLC44A2 SNRNP70 ACOX1 OLFML2A EDC4 GAS6 RAB9A HSPA1B HCLS1 TRAPPC11 PSIP1 MXRA5 PZP STEAP3 HADHB EHD1 GNG11 BDH2 SULT1A1 SERPINB6 RGS19 HP FLNB HTRA3 YWHAG ATP5PD C1RL HNRNPA0 SUB1 OLFML2B UFD1 PKHD1L1 LAMA2 DES ATP6V0A2 APOC3 APOM GRAP2 RPRD1B ARHGEF7 CLIC1 CAMK1 NCK2 CDC42 ME2 TRIO ZMPSTE24 PPIF SCPEP1 MMP8 ECHS1 EIF2A PRPF6 SHBG MNDA DNAJC9 UACA S100A12 VPS13C PSMB1 CYBRD1 FLNA CHTOP MAPK3 RHOF CD5L GPI SAA1 DEF6 ACSL5 CLTB SERPIND1 ARMCX2 UBA6 FCN1 PTGDS DDX6 ITGAL ASMTL TEX264 CDC50A TRAPPC8 CTSG ACP1 TCN1 MGLL ACTN1 EXOC1 MYBPC1 TMOD1 IPO4 TESC DYNLRB1 EIF4E RPL38 KRT9 COX5A NGFR RAB21 F11R FILIP1 PKN1 DLST ITGB7 RGS18 TEC SYTL4 RBP4 MCEMP1 EIF3G TBCD IER3IP1 NSUN2 APOA4 TUBA1A H1-2 AKR1B1 LSS NDUFS3 TUBG1 POLR2B CRKL PPFIBP1 SAMHD1 ARPC5L PLA2G4A H1-10 GNAI2 IGFBP7 ERN1 MYO1G DSP VAMP4 CCT4 TWF1 HMGCL BIN2 OSTF1 FAM177A1 ARHGDIA CDK2 KPLCE CHMP4B ACTN3 SERPINB9 PSAT1 LAMA4 NCEH1 ACAA1 SERPINA6 FXR2 HSPA13 AGT TNFAIP2 DBN1 TC2N TNNT1 FKBP1A ZNF638 CCT8 CCS CAND1 GAPDH EHBP1L1 CDH2 MAN2A1 LIPA RGS6 MACROD1 SLFN5 TCAF1 MYOM3 GAS7 PDLIM4 INPP5A PFKM ABCF1 SRPX RPL35A RBSN ALDH7A1 SEC23IP GNAZ TYMP HARS1 SYNGR1 CORO1B PARP1 FPR1 YWHAB EEF1E1 PGM2 PRKAR1B PHB2 MECP2 ANXA5 STX16 DGKG GALNT1 OGA ADAMTSL1 DEFA3 NUTF2 ARHGEF2 SRP9 SDHB STXBP5 F11 CASQ2 ALG5 DMPK CAST MAP4 UAP1 MELTF QKI MACF1 LIG1 MCM4 NPNT RAB1A COPA PLAA KRT17 FMOD OLR1 PLXDC2 AOC3 PLCB2 ABCF2 GNAQ SLC25A11 DIABLO PRKRA ABLIM3 BCAT1 HACL2 UQCRC2 H1-3 MYH15 MPP1 TRIM54 MYLK PRKAR2B DCLK1 MYH2 RETN PLPBP HSP90AA1 ALPL CHST14 APP SEC11A MAP1S FN3K PDLIM3 DCAKD CD226 CTSW PEX11B CD151 MTSS1 PSTPIP2 HRG TTYH3 LCN2 IL16 KIAA0513 PPIA LTA4H STX11 ST6GAL1 BCCIP UBA1 HK1 HSD17B4 RAP1B HSPB7 S100A9 PPM1A TGFB1 ATP5IF1 ADAMTS1 PCDH18 SMU1 RTN3 TBXAS1 CAMK2G GSR YIPF3 PHPT1 EEF1A1 RGS10 PFDN6 CRIP2 API5 RAC1 SF1 VPS16 PARK7 SERPINB12 CHMP1A HDAC2 FNTA MAP7D1 PTPRG LZIC SERPING1 RNASE3 MCTS1 LILRA3 CILP CD47 CTSB COX7A2 ABCB6 LHFPL2 ADK PEF1 EFEMP1 SFXN1 UBE2N SNCA PDCD6 PRNP DOK1 VPS35 FCGR3B SVEP1 TM9SF3 LOXL1 BUB3 ITGA4 ARG1 HSPA9 IFI16 DMTN SIRPA INS SIGLEC14 LIMD2 KALRN RNPEP PSMD5 TBCE LAMTOR3 WASHC4 GNLY DOK3 FHOD1 FCGR3A PRELP STIP1 ARHGEF1 LRG1 THOC2 SBDS DERA PECAM1 PRUNE1 VAV1 GZMH HSPA6 NAGLU SLC7A1 LAMTOR4 TNNI1 NAGK PIK3AP1 MYL9 HAS2 PSTPIP1 MYL3 MSN SERINC3 LUM CTDSPL ANXA11 CNPY2 GP6 CTBS SNRPA LRRC47 ARL3 PARVA CYRIA STOM RAB3D THBD TSKU HLA-DRA CPB2 TREML1 STARD13 GYG1 GNB1 PYGL NCF2 PTPN18 SH3BGRL2 VNN1 ISOC2 SCP2 PCSK6 WASF1 GPLD1 STX8 ATP6V1A SLC5A3 XPO5 TUBA8 EXOC7 SETD7 ATP2A3 DOK2 SPON1 RHOB ACTR3 NRDC ATP7A SERPINB10 MMP2 CFL1 CD276 NEGR1 YARS1 MLEC SNX33 GIMAP7 TMPO PLEC CTTN PDLIM1 DOCK10 MCM2 KRT86 SRPK3 SND1 CC2D1B HSPD1 YY1 PROSER2 ADGRG3 EVL GP5 BAG3 NMT1 IDH3B NRGN COL4A2 RHBDF1 WIPF1 HVCN1 SLC6A8 HSDL2 RHOG TCP1 GLRX3 ENPP4 FBN2 SRGN BROX CLCN4 CTSS CRMP1 AKR1B15 PLCG2 ERO1A CYC1 DLD SYNGR2 GTPBP2 SCRN1 BID CLIC4 MTA2 STT3B RPLP2 EIF1 ARPC1B PLCB4 WNT5A LDB3 NHERF1 EPB42 FXR1 ASAH1 NES ATP8A1 VDAC1 ATP5MG RALA MYBPH SYNPO2 RBM3 PGK1 SERPINA7 CTSL GIMAP5 WDR44 CTSC BCAP29 HNRNPUL1 PCNA CAVIN4 PLAU ARPC2 EMC1 AGRN WASF3 C3 ARHGAP18 MYL6 FN3KRP STIM1 CCT6B SSB SGCA KRT10 SNRPF GRHPR LRRC59 YWHAZ SRSF10 KRT27 FABP4 TXNRD1 CDC42BPB TGFB1I1 TTN MMRN1 DRG2 CCN1 THOC1 COL8A1 ICAM3 ACLY GZMM ATP1A1 CBX3 AP3D1 DEK RTN2 G6PD GLB1 VWA5A DIP2A EEF1G PTTG1IP PFDN5 ATP5PB CBR1 MYH8 CYFIP2 SNX9 PACS1 C4BPA WWP2 QSOX1 ARPC4 CPN1 HSPA2 PEA15 NCDN ITM2B TRAPPC3 NAPG APEH SPCS3 ADAR CSTB PYGB TGM3 SNRNP40 ARL1 NDUFA9 LEP TES COLEC12 SEMA3C OXSR1 TMEM63A CCT5 MACROH2A2 GCLM VPS11 ABRACL CSNK2B KIF13B LMO7 HSPE1 RAPGEF2 MOGS NCAM1 ATP5ME AHSP CAPN5 OBSCN GLRX ANKRD1 CDC42SE2 ATP5MF PRPSAP2 MMS19 CAPRIN1 ATP5F1C STK39 CASP3 NCSTN SYNE1 PPP2R5E SRL RALB RPL31 H1-0 DOCK7 ST3GAL6 GP1BB ANXA6 SNX17 MAMDC2 CYBA SNRPA1 CPT1A TLN1 PDLIM7 PTMA LCP2 ENSA FGR RCSD1 HLA-DRB1 CPNE3 MVP SLC6A6 PROS1 GBA1 GID8 H2AC6 TUBB1 FRYL VASN MYO5A PRTN3 MAGOH DTD1 TSPAN15 ALDH1B1 VAC14 TUBB4B PRKCB ATP6V1F FCER1G NAPA DPEP1 PEX13 ARF5 VCL COTL1 CTNNA2 ALDH16A1 NHLRC2 DGKA ITGA1 ITGA2 PF4V1 HSP90AB1 ALOX12 TP53I3 PRPF40A CDS2 CCDC141 VNN2 PSMD10 SNX12 RPIA RANGAP1 SF3B2 PIP4K2A B4GALNT1 RDX RELA PTPRF PBXIP1 MYL2 GMPR MGAM LY6G6F HMGN1 ETF1 CPN2 ACTB NUCB2 RAB6C GPSM3 TPI1 ITGAX FYB1 PSEN2 CHMP4A SLC2A3 ADGRL2 EXOC8 SMC4 PRDX3 KRT19 TBCB TMEM40 GASK1B SH3GL1 CLEC1B CCNY TLN2 PRKCQ SERINC1 ITGA3 SLC12A6 CCDC62 MANF FCGR2A ARRB1 RASA3 CHMP2A LMOD3 CCT2 HECTD4 UBE2V2 DAAM1 SLC12A4 EIF5B MYO1F CYFIP1 OLFML3 TFG SUSD2 SUCLA2 ITGB1BP2 RASGRP2 EIF2S2 MAPRE2 LCAT JAM3 PGD MAP1B PRRC1 KLC2 ABCD3 HYOU1 MYCT1 RYR1 ARPC3 USP15 TSPAN33 SNAP29 ITGA5 HLA-E ABCB1 PAXX ATRN RBBP4 CAPZA2 NUDT5 AIFM1 EPHB3 RPL37A STX3 ARHGAP25 SEC16A HSPA8 YWHAE HMGN2 GTPBP1 SLC7A5 GTPBP4 PCDH7 TIMP3 EXOC2 DPYSL5 VAMP3 UBA7 SEC62 ADSS2 MSI2 HSD17B11 CFD SOD1 SEC13 TOR4A PNP OGDH MYOZ2 APOA2 PTGS1 TNS1 S100A16 NBEAL2 DPM1 NDUFS2 ENO1 AHSA1 ATP6V1C1 KIDINS220 SPATS2L CD63 CARHSP1 UBTF TOP2A NEK7 PTGES2 RAP1GDS1 FKBP3 MBP ASS1 AGL UBASH3B BAIAP2 SERPINC1 HSPB8 PSMB4 PLG DYNC1LI2 KRT23 MYL1 TFCP2 BPGM EIF3B SELP ALDOA CCT7 CSNK1A1 SMYD1 ABHD16A GNB2 MMP14 MTOR PDHB RAN ALOX5AP IPO5 CSK CTSZ RPS28 PPCS VPS37C PFDN2 OBSL1 PSMA6 PRKACA CD84 GRAP PLTP PARVB ERH DNAJC13 RRAGA ADA KRT2 POLR1C ANGPTL2 GOLGA7 PFN2 MYO1E CRLF1 IMPDH1 DAZAP1 MPO CPD PRUNE2 SLC39A10 MCAM TAGLN2 AARSD1 MGAT2 PI16 SLC25A6 MRC2 NDUFV1 SNRPD2 MAP1A SLC29A1 APOE CD46 BET1 SLC44A1 ERGIC1 PEX14 CFH RAB5C ELANE ANGPTL4 TOP2B CBL TTLL12 HACD4 RSL1D1 PTPA DCTN3 SPRR1A CDCP1 BLVRA SULT1A3 TRIM25 HEXA PPBP RAB7A GMPS KTN1 PON2 RHOA WDR1 YWHAH UTRN SGCD NNT RGPD8 MAN1A2 ATP5F1B GZMA ANXA7 CAPZB MSRA EIF4A1 MYBBP1A PFN1 P2RX1 PON3 BNIP2 TRPC6 AKR1B10 CD55 PURB HSP90B1 FUBP1 PLPP3 GOT1 ALB DENND3 KRT78 RPA1 FNBP1 SYNPO2L RPL34 VPS33B KCNAB2 SPRYD7 RTN1 DNAJC3 GSPT2 DSC1 CLINT1 LGALSL EEA1 CHID1 ALDH9A1 TEX10 SSBP1 MYH9 UBE2M KIF5B DSG1 SORT1 PLIN4 NUP50 PPP2R1B RAB2A ACTN2 ALAD ORAI1 AFG2A DCN SRP72 LSP1 UBE2V1 ATP5PF SURF4 LCK FAM171A2 PLAC9 C10orf67 S100A13 RBP1 P4HB SUSD1 ANTXR2 KLHL41 BPI EIF2B4 PANX1 KRT4 VBP1 ATP6V1H PDHA1 AP1G1 EGFR APCDD1 ANGPT1 CD58 RAB10 DHRS7B CTSK ASPH UQCRC1 CD2 CANX PSMB2 CD8A HMGN4 CAV3 PRDX1 EPX FHL2 RAB8B MINK1 PRDX4 EEF1A2 GIMAP4 RPS27L JUP FABP5 EXOC4 CPNE8 DLAT MMP9 VPS4B SCFD1 MAPRE1 MCM3 SPP2 HSPA5 SGCB HDAC1 PFAS ARHGAP4 BCAM UQCRFS1 TNIK STAT5B EIF3H PKM HSPB2 ADD3 DYNLL2 AFDN GIMAP1 PNN MCM6 CNDP1 TAPBP RAB27B HEXB MPST

Column: mmc4.xlsx-Sheet1-Unnamed_0
Caption: revealed an increase in the abundance of 321 EV-associated proteins (Figures 6A and S7; **Table S4**)  Table S4. List of differentially regulated proteins after endurance exercise, related to Figure 6Proteins with an adjusted p value of less than 0.05 and a log2 fold change greater than ±0.5 are listed with their corresponding cell-line specificity as determined in the cell-line experiment (Figure 5) and the Human Protein Atlas
Genes (545): ABRACL FERMT3 VASP ITGB1 CD59 BLVRB ANXA1 APMAP ALAD ITGA5 DPP4 GP1BB EEF2 TUBB8 EFNB1 PLS3 PSMD3 MYO1C S100A10 ARPC1B PTPN18 PRKAR2B NT5E GPSM3 GNG12 GLOD4 F11R STX4 EHBP1L1 CD47 PTPRC C1QB HSP90AB1 TGM2 ITGAL HSPB1 MGLL PTPRA FABP4 RHOC PSMB7 SYTL4 FCGR3A SLC29A1 SACM1L ARHGDIA DOCK11 GNB4 UBR4 IDH1 STX11 APRT RRAS2 HSP90B1 CAPG CCNY TPP2 BIN2 CD84 SOD1 YWHAZ PFN1 ARPC5 ATP1A1 HLA-A MYL6 NHERF2 TPM3 CAPN1 CD36 YWHAH CD37 PPP2R1A BCAM WASF2 AHNAK JAG1 AP2A2 TYMP TSPAN14 RHOG PSMB6 EHD1 PEBP1 VNN2 LST1 S100A9 DIAPH1 CD247 DPYSL2 GNA13 GNAI3 TPT1 GSTO1 FCER1G TAOK1 LAP3 CD34 ALDH1A1 NCKAP1 SELPLG ICAM3 ATP1B3 NRGN RHOA MARCKSL1 PSMA6 CD226 PSMB2 RTN1 ATP2B1 ERBIN OLA1 YWHAE PLEKHO2 ACHE CD5L BLMH CAPZB SFN PARK7 PODXL ROCK2 CYFIP1 ITGA6 CD9 CD63 LGALSL ARF5 RANBP1 LYZ S100A12 RSU1 TLN1 GNG7 COPS2 NHERF1 BASP1 NDRG1 CA2 TYROBP HSP90AA1 VAT1 ICAM1 SLC16A1 TPI1 CALCRL GNAS BST2 CAPNS1 ADD2 CLIC1 FLOT2 SLC16A3 CAND1 CLEC1B FCN1 CORO1A PAICS CLIC4 MAP3K5 CD99 ITGB2 IPO5 TMSB4X ALDOA GNAI2 GP9 ITGAX MPO CA1 PKM CA4 ACTR3 PLXNB2 TMSB10 PLCD1 FKBP1A GNB2 THBD RGS10 EHD3 HSPA4 PPP1CA CLTC GLIPR2 ANXA7 PNP ABHD14B ERMAP ATRN VCL FCGR2A CD53 CNP FAS PRDX5 PGD PRKAR1A MYO1G ENTPD1 CCT2 RAC2 ALPL ATP2B4 RAB5C HPRT1 CORO1C F5 WARS1 NSF ARHGAP45 AOC3 ANXA6 ARHGDIB NAP1L4 RIPOR2 PSMA3 CCT3 RRAS PTPRCAP CD101 CCM2L ARPC4 CPNE1 AQP1 RAB1A PGM2 GMPR CD151 IQGAP2 RAP2C CD2 SPN TSN PPIA ACTG1 PDLIM1 STOM ARF4 RFTN1 SRI RASA3 DBNL MARCKS UBE2O NCKAP1L PIP4K2A FYN VTA1 C5AR1 FMNL1 S100A6 CSRP1 ITGA2 GPI EVL ACTB SRC GLO1 MYADM HSPA8 LTF RAP1B CYBB RASGRP2 ACTR2 ITGB5 ITGA2B GNG2 GSTP1 ARPC2 LCP1 PTPN6 CPNE2 LTB4R ADD3 LASP1 TRIM23 PSMA2 CTNNA1 ICAM2 PKHD1L1 PSMD2 CLDN5 CD48 SLK RAB6B ILK VAMP8 CD44 KCTD12 ADD1 LDHB ARPC3 YES1 HLA-C MTPN PRKACA GNG11 PRKACB HLA-G LIMS1 WDR1 GAPDH RAN PARVB UNC13D CFL1 PRKCB SLCO2A1 IL16 FLOT1 PACSIN2 TAGLN2 ACTN1 RDX CALR MTSS1 SLC3A2 GPX1 PTPRJ GNAZ LSP1 CYB5R3 PLP2 LDHA SLC44A1 TBCA ESAM PITPNB STK25 RAB6A CD82 CD81 ZYX CAT CCT7 PRDX1 STXBP3 PGLS MMP9 MSN PSMD7 STK24 ATP6V1A VAMP3 EIF4A1 CMPK1 MDH1 SNCA UBA1 TWF2 SOD2 CCT6A RAB8B RAP1A CHMP6 CD58 DAAM1 ACSL4 FLNA PLSCR1 PSMA1 GNAQ GNB1 ACTR1A GP5 PEAR1 STX7 DMTN RGS19 RALA NIBAN1 AKR7A2 PTPRB EHD2 ENG PDIA3 CLIC2 CHMP4B RAB35 NUCB1 SELL EPB41L3 BST1 PEA15 ADIRF CCT5 MAPK1 S100A8 AP2A1 SERPINB1 PAFAH1B2 CAPZA1 PCBP1 NSFL1C CD8A NEDD8 TMOD3 ANXA3 PSMC6 RAB8A PLEK SLC2A1 CNN2 CTTN PSMB4 NAPA AP2B1 NAP1L1 TKT AK1 CAST S100A11 PRKCD STXBP2 PFKL B2M RAB7A PSME2 EHD4 PGAM1 FABP5 GNG10 SLC44A2 CRIP2 PDCD6IP INF2 TPM4 FCGR3B ABI1 PCMT1 GDI1 CD38 CAPZA2 ITGAM CD109 TPM1 CSK NRP1 LGALS3BP KPNB1 MAPRE1 HBD YWHAG IQGAP1 ANXA5 COPS4 CAB39 CD55 MIF RNH1 EZR CNDP2 SIGLEC7 YWHAQ HLA-DRB1 ACTN4 APEH RAB11B AP2M1 CDC42 CAP1 LRRC25 GRB2 SNAP23 HCLS1 NPEPPS PDCD10 HLA-DRA KRAS JAK1 OSTF1 USP9X COTL1 TALDO1 NIBAN2 TNFAIP8 ITGB3 SKP1 CYRIB HSPA5 FTL ENO1 ABCC1 BSG MBP EPB41L2 RAB5B ARHGAP4 DDAH2 CD46 ITGAV ARF6 SYK PGK1 KRIT1 LYN H4C1 PSMA5 SERPINB6 OPTN FYB1 PSME1 PECAM1 PRDX2 F13A1 GDI2 GRK6 G6PD ACE PSMA7 S100A4 TXN GNG5 MPP1 STIP1 RAP2B SH3BGRL3 CCT8 ANPEP RALB NPTN BRK1 JAM3 ANO6 PSMD1 HEG1 TCP1 RP2 CCT4 DCTN2 ITGA1 SH3BGRL LGALS1 YWHAB PRDX6 PRKAR2A GPX3 RAB10 GP1BA VCP STK10 ADAM10

Column: mmc3.xlsx-Sheet1-Unnamed_0
Caption: Table S3. Differential comparison of platelet-poor plasma (PPP) and platelet-rich plasma (PRP), related to Figure 5Proteins that were significantly regulated greater than a log2 fold change of ±1.0 and adjusted p value of 0.05 are included in this table. Putative cell-specific EV proteins determined from the cell-line experiment are labeled in the “Cell Line Specificity (EVs)” column. Tissue-specific data from the Human Proteome Atlas is also included (columns that begin with HPA)
Genes (381): COTL1 ARRB1 CASP3 MICAL1 ATIC TRIM58 YARS1 ARL6IP5 BRK1 OLA1 TREML1 LDHB ARHGAP1 CD9 TSPAN4 MGLL PA2G4 PRUNE1 PF4 ARPC1B ERBIN DOCK10 TBCA CSRP1 PFDN5 LRBA SLC44A2 VAMP8 INPP5A SLC40A1 LIMS1 PCMT1 RENBP PPM1F LAP3 WDR1 GSS PRKCB ALOX12 GCA RAN PPBP MTSS1 PPP3CA UBA7 PTPRJ PTGIR PACSIN2 JAM3 GPX1 WASF3 HNRNPK STXBP2 CLDN5 DDB1 ANXA5 MAPK1 UBE2L3 TIPE2 RHEB KCNAB2 PDLIM1 SNX3 GLRX3 AARS1 EEF1G DOK2 GSTO1 PLXNB2 CPNE3 ROCK1 GRB2 CYFIP1 SND1 BID MPST RAB11B CHMP6 STX11 PDCD10 ANXA3 NUDT5 PRKAR1A SRGN MDH1 VTA1 TXNL1 STAT5B ATP6V1A OLFM4 LGALSL TMSB4X ARAP1 ALDOA NAGK FASN STK4 RANBP1 GNG11 STRAP CMIP CCT4 CTTN MYLK ARHGAP18 UGP2 FAH COL6A1 PLIN3 ZYX STIM1 PSTPIP2 EFR3A GNB4 TTN TSPAN9 TGFB1 RAB6B RHOC TALDO1 PARK7 TUBA8 RAB31 GNA14 EIF4A1 F11 LTBP1 SERPINB9 LYPLA1 PCBP1 CYFIP2 SRI AMPD2 ITGA5 ANO6 DBI STAT3 PTPN11 DAB2 XPO1 ACAT2 ELOB EIF2S1 WIPF1 GNAZ RASA3 GMPR PRKAR2B DIAPH1 ESYT1 CALU CASS4 MYCT1 LYN BTK ARHGAP45 NEXN NCKAP1L GNG7 EIF4H RAB6A KIF2A GP6 RASA1 BIN2 KPNB1 GPI CCT8 RTN4 TWF2 GUCY1A1 TGFB1I1 GRHPR PTPN18 PDLIM7 SLK VPS35 GSTM2 PLS3 PGLS ICAM2 TMEM126B FLNC CD109 PPP1CA PRKACB FYN FHL1 SOD1 MCTS1 TTYH3 ACP1 SLA2 PDE5A RAB27B PEAR1 SKAP2 RAD23B BLVRA CORO1B AKAP19 NCKAP1 TAGLN2 YWHAQ RGS10 UBE2O ADCY6 CRKL CDC42BPB EEF1D CDC37 FYB1 TSPAN15 ANXA7 UBA1 TPT1 RAP1B RAB13 WAS PDCD6IP PAK2 CMPK1 SAR1A ESD PTBP1 LRRC32 TUBAL3 TXN DNM1L ITGB3 F8 NHLRC2 PLXNA4 SPARC PFN1 TNFAIP2 IQGAP2 NCK2 SYTL4 WDR44 VASP TSPAN14 MTAP ITGA2 CAMK1 SVEP1 DPYSL2 ATP2A2 C5AR1 MAPRE1 TJP2 TNC DOCK2 SNAP23 MAPK1IP1L VBP1 SNAP29 ILK G6PD P2RX1 EXOC3L2 PRKCA ACSL4 PTPN12 SNCA TKFC DPP3 PPM1A FGR XPNPEP1 MTHFD1 KALRN DOK3 LCP2 PFKP DNM1 IDH1 SSC5D HARS1 TMOD3 ETF1 RAB10 CRLF3 IST1 STXBP3 HPRT1 ENO2 ROCK2 RELN PRDX6 FN3K CNN2 HLA-DRB1 ATP6V0A1 MARCKSL1 TOLLIP ANXA11 VWF FBN1 ITGAV PTPN6 PEBP1 TSPAN33 AKR7A2 NAPA ITGA6 CNDP2 ARL15 NME1 UBASH3B PKM PGM2 AK1 VAPA PAICS CALD1 ATP6V1B2 PPP3R1 IMPA1 YWHAH ITGA2B GLO1 EXOC3L4 EHD4 SRC PGM1 CD151 ISOC1 HSD17B4 RAB1A CNST ESAM NPEPPS ACO1 PRKCD CKAP5 ECE1 INF2 TRIP10 TAGLN3 ADD3 APRT EHD3 ABI1 FHOD1 DAAM1 GNG10 TSG101 UNC13D PLCG2 GSTM3 ZNF281 STK24 LY6G6F ANXA4 DCTN1 ARHGAP6 MMRN1 TAOK3 GDI1 UNC45A MTPN KRTDAP AP2A1 OXSR1 PDCD6 TCP1 OIT3 LRRC57 CNP IPO5 S100A16 SERPINB6 ADAM10 PKHD1L1 CD36 MAPK14 CD226 RASGRP2 CORO1C MAPRE2
